Gene lists read by software from the paper's tables and supplementary files (Rummagene). Names were converted to human gene symbols, whatever the organism studied; row order is not kept.

Genes (87): APLNR, ASH2L, AURKA, B2M, BIRC2, CASP7, CASP8, CD274, CD47, CD58, CMTM4, CMTM6, COL17A1, CRKL, DNTTIP2, EEF2, EGFR, EPS15L1, EQTN, FAM86B1, GABPA, GMIP, GPSM3, HLA-A, HLA-F, ICAM1, IFNG, IFNGR1, IFNGR2, JAK1, JAK2, JAK3, KCNMA1, KHDRBS1, KIF11, KRAS, LAIR1, LILRA1, LILRA3, MAD2L1, MIPOL1, MLANA, NIPBL, OTOA, PDCD1, PDCD1LG2, PLD3, PMAIP1, PRPF40A, PSMB5, PTEN, PTPN2, RBCK1, RBM18, RIPK1, RNF31, RNPS1, RPL10A, RPL23, RPL24, RPL38, RTF1, SEC61A1, SLC25A51, SOCS1, SOCS2, SOCS3, SOX10, SRP54, STAT1, STAT2, STK11, SUPT6H, TAF3, TAF5, TAP1, TAP2, TAPBP, TAPBPL, TBK1, TBXAS1, TM4SF1, TP53, TRAF1, TRAF3, UBQLN1, VHL
Column: mmc4.xlsx-a_priori_gene_references-Table_S4_related_to_Figure_2_Associations_of_individual_altered_genes_with_outcomes_and_TMB
Caption: described associations between individual altered genes and response or resistance to immune checkpoint blockade (**Table S4**)  Table S4. Associations of Individual Altered Genes with Outcomes and TMB, Related to Figure 2

Genes (18): COL17A1, EGFR, IFNGR1, IFNGR2, JAK1, KCNMA1, KRAS, LILRA1, NIPBL, PDCD1, PTEN, SOX10, STAT1, STK11, TAF3, TBXAS1, TP53, TRAF3
Column: mmc4.xlsx-a_priori_gene_frequencies-Table_S4_related_to_Figure_2_Associations_of_individual_altered_genes_with_outcomes_and_TMB

Paper: PMC5953836
